Paper: PMC12728608
Source: Rummagene, which extracts columns of genes from supplementary tables. Genes are given as human symbols even where the study used another organism, and not in the table's order.

Column: au5c00447_si_001.pdf-6-Gene
Genes (11): PTPN1, PTPN11, PTPN12, PTPN13, PTPN2, PTPN3, PTPN4, PTPN5, PTPN6, PTPN7, PTPN9
